Paper: PMC10879703 (part 2 of 2)
Source: Rummagene, which extracts columns of genes from supplementary tables. Genes are given as human symbols even where the study used another organism, and not in the table's order.

Column: mmc3.xlsx-Table_S2-Unnamed_42
Genes (27): BGN, B3GALT6, DPAGT1, B3GAT2, ITIH2, SLC25A12, ST3GAL4, PDHA1, MUC12, B4GALT7, TLCD3B, B3GNT2, GBA2, ALOX12B, B4GALT5, ST3GAL3, ST6GALNAC3, IL15, VANGL2, ALG5, SGSH, DSEL, BMPR2, ST3GAL1, HS3ST6, ST3GAL5, ALDH3B1

Column: mmc3.xlsx-Table_S2-Unnamed_43
Genes (27): NUP107, CSPG5, SMPD4, ACER1, BGN, PDHA2, ALG10, B3GAT1, ITIH3, GANAB, B3GAT3, DEGS1, PSEN1, ANGPT1, ALOXE3, GCNT3, POGLUT2, SPACA3, B3GNT3, MPPE1, HS6ST1, EXT1, ST3GAL2, ADAMTS13, BCAN, MANBA, ST3GAL5

Column: mmc3.xlsx-Table_S2-Unnamed_44
Genes (25): DCN, B4GALT6, SLC25A13, B3GAT2, MUC15, ST6GALNAC2, CHPF, B3GNT4, ST6GALNAC4, STAB2, NCAN, HS6ST2, BGN, CLN6, VEGFB, PDHB, B4GALT2, ST3GAL6, ITIH5, ACER3, GAL3ST1, ST3GAL2, ALDH3B2, CHST2, PLA2G15

Column: mmc3.xlsx-Table_S2-Unnamed_45
Genes (26): CTSA, ITIH6, HSPG2, EXT2, ST6GALNAC4, CHST5, POGLUT3, B3GNT7, ST6GALNAC3, CSPG4, PORCN, CANX, CHPF2, NUP133, FMOD, MUC17, ST3GAL3, PDHX, FA2H, MGAT2, B3GAT3, CHPF, CERS2, MGAM, ST6GALNAC1, ACER3

Column: mmc3.xlsx-Table_S2-Unnamed_46
Genes (26): NUP153, ALG10B, ST3GAL3, HACD1, ST6GALNAC5, MKI67, GPC1, CERS3, RPN1, MUC16, SIRT6, B4GALT2, CHST6, FGF2, CHPF2, ACACA, ST3GAL4, SUMF1, NCAN, B4GALNT1, EXTL1, ST6GALNAC4, ST6GALNAC1, ST6GALNAC2, MUC19, CHST11

Column: mmc3.xlsx-Table_S2-Unnamed_47
Genes (26): ALG1, CHST12, ALDH5A1, NDST1, NDNF, ST6GALNAC2, SAR1B, NUP188, CERS4, CHST7, MUC21, CHST1, MTAP, ACACB, ST3GAL5, B4GALT3, ST3GAL4, ST6GALNAC6, ST6GALNAC3, A4GNT, EXTL3, GALNT17, SDC1, GPC2, AGMO, SMPD1

Column: mmc3.xlsx-Table_S2-Unnamed_48
Genes (26): SEC13, CSGALNACT1, ACOT12, B4GALT4, SDC2, NDST2, ST6GALNAC4, GPC3, ST3GAL5, MUC3A, CERS1, DPM1, CHST13, MUC16, GLCE, P2RX7, MUC13, ST3GAL6, PIM1, ADA, B3GALNT1, CHST11, SMPD3, NEU1, SGPP1, AGL

Column: mmc3.xlsx-Table_S2-Unnamed_49
Genes (25): CHST12, DPM2, CERS5, MUC3B, ST6GALNAC3, FASN, ST6GALNAC1, NDST3, C1GALT1, HS6ST3, GPC4, ST8SIA2, CHST14, ENPP7, MUC13, NUP205, MUC2, DUT, ST6GALNAC5, SMPD4, PRELP, SPOCK2, B4GALT5, SEC23A, ACER1

Column: mmc3.xlsx-Table_S2-Unnamed_50
Genes (24): CHST15, CERS2, ST6GALNAC2, B4GALT6, GPC5, PCSK6, MUC2, MUC5B, ITGB8, NEU1, NEU2, EDEM1, SEC24C, ST3GAL6, HS3ST3B1, CHST13, DCN, ST6GALNAC6, ABCC5, NUP210, MUC4, NDST4, CLN3, FGF2

Column: mmc3.xlsx-Table_S2-Unnamed_51
Genes (25): NUP214, SEC24D, GBGT1, ACER3, ST8SIA3, OSBP, HS3ST5, SPOCK3, GPC6, MUC7, CHST14, CHST3, B3GALT1, ST6GALNAC4, NEU1, SMPDL3A, PGAP3, MUC4, ACAN, CDO1, SDC1, B4GALT7, ST6GALNAC3, EDEM2, POFUT1

Column: mmc3.xlsx-Table_S2-Unnamed_52
Genes (25): NUP35, MAN1A1, AKT1, PIGA, HS6ST1, AGK, GCDH, B3GALT2, CHST9, EDEM3, ST8SIA2, CERS3, CHST15, MUC5AC, BCAN, ST6GALNAC4, SGPP2, MUCL1, MUC1, ST6GALNAC1, B3GALT6, SMPDL3B, SEC31A, SDC2, PGLYRP1

Column: mmc3.xlsx-Table_S2-Unnamed_53
Genes (21): NEU3, CHSY1, GSTO1, ST6GALNAC5, DPM1, PIGB, ARSB, ST6GALNAC2, BGN, NUP37, MUC5AC, CHST3, HS6ST2, MUC12, B3GAT1, CHST8, CSNK1G2, HGF, AICDA, DAD1, GBA2

Column: mmc3.xlsx-Table_S2-Unnamed_54
Genes (23): DPM2, CHST9, IL1B, GSTZ1, PIGC, HPRT1, RANBP2, ALOX12B, FUT3, IGF1, CERS6, MUC12, CHSY3, NEU2, ST6GALNAC6, STT3A, CERS1, CHPF, PGLYRP2, TGFB1, CERS4, MUC6, ST8SIA4

Column: mmc3.xlsx-Table_S2-Unnamed_55
Genes (23): NCAN, ST6GALNAC6, CHPF2, MUC15, GSS, SLC35H1, ST6GALNAC3, CHSY1, ST8SIA3, CERS2, MANEA, PIGF, SLC9A1, B3GAT2, MUC6, NUP43, HEXA, ALOXE3, CSGALNACT2, NEU2, MAN1A2, FUT8, ST8SIA2

Column: mmc3.xlsx-Table_S2-Unnamed_56
Genes (23): MUC17, NUP50, CSPG5, GMPPB, NDST1, CERS2, GPAA1, PIGG, CHST1, RPN2, CHSY3, HPGDS, PGM3, B3GAT3, DCN, PDE1B, CERS5, CERS3, ST8SIA3, PGLYRP3, HEXA, NEU4, MUC15

Column: mmc3.xlsx-Table_S2-Unnamed_57
Genes (22): ST8SIA4, MLEC, CSGALNACT2, CHST11, CYTL1, NDST2, PLA2G15, NEU3, VEGFB, SIRT4, MUC19, PRELP, CERS4, MUC17, PIGH, PDE2A, LIPT2, ST8SIA6, PGLYRP1, PGLYRP4, NEU1, ST6GALNAC4

Column: mmc3.xlsx-Table_S2-Unnamed_58
Genes (24): DSE, CERS5, PIGK, NEU4, SERP1, MUC21, FA2H, CERS3, CSPG5, NUP54, ST8SIA6, NDST3, MLYCD, CHST12, ST8SIA2, B3GNT2, ST8SIA4, MUC19, CHST4, MAN1B1, B4GALT1, HSPG2, PGLYRP2, GSTA1

Column: mmc3.xlsx-Table_S2-Unnamed_59
Genes (22): NEU4, HYAL1, ALG5, TUSC3, SMPD2, NUP88, GSTA2, PIGL, ST6GALNAC5, NUDT7, CERS6, MAN1C1, PGLYRP3, MGAT2, B3GNT3, C1GALT1, DSEL, MUC21, CYTL1, CHST13, B4GALNT1, NDST4

Column: mmc3.xlsx-Table_S2-Unnamed_60
Genes (21): LMAN1, LARGE1, B3GNT4, CERS4, ALDH3A2, VANGL2, PIGM, NEU2, ACER2, SMPD1, FUT7, MAN2A2, COL11A1, CHST14, DSE, SMPD2, HYAL2, NT5E, FBP1, PGLYRP4, UGCG

Column: mmc3.xlsx-Table_S2-Unnamed_61
Genes (21): HYAL2, SGPP1, DEGS1, KERA, FBP2, GSTA3, OGT, MGAT4A, FUT1, VAPB, UGGT2, SMPD3, EXT1, ST8SIA3, DSEL, ST8SIA6, B3GNT7, UGT8, DCN, ALG1, CHST15

Column: mmc3.xlsx-Table_S2-Unnamed_62
Genes (20): B4GALT2, CHI3L1, VAPA, GSTA4, MGAT4B, UGCG, DCN, CEMIP, PIGN, ST6GAL1, EXT1, POFUT3, A4GALT, GBA2, CHST3, ST6GALNAC6, SMPD4, ST8SIA2, NUP58, NEU3

Column: mmc3.xlsx-Table_S2-Unnamed_63
Genes (20): GCNT4, EXT2, NUP42, MGAT4C, DEGS1, CERS5, CLN6, PDE4B, MPPE1, ST8SIA3, CHI3L1, POGLUT1, GSTK1, CHST9, B4GALT1, ST8SIA4, IL15, UGT8, B4GALT3, PIGO

Column: mmc3.xlsx-Table_S2-Unnamed_64
Genes (20): CHSY1, SMPDL3A, TREH, CLN6, NEU4, CTSA, SGPP2, BAX, B4GALT4, LUM, POMGNT1, PDE4D, AAAS, PIGP, GCLC, EXT2, MAN1A1, EXTL1, FUT2, VAPA

Column: mmc3.xlsx-Table_S2-Unnamed_65
Genes (19): NCAN, PGLYRP1, B4GALT5, EXTL1, ST8SIA2, GSTM5, PGAP1, CHSY3, MOGS, LARGE2, ANGPT1, A4GALT, SUMF1, MAN1A2, GALC, SMPD2, SMPDL3B, EXTL3, AMY1A

Column: mmc3.xlsx-Table_S2-Unnamed_66
Genes (19): COL2A1, GALC, GCLM, ST8SIA6, GBA3, COL11A1, G6PC1, PGLYRP2, CHI3L2, POMT1, OGN, B4GALT6, GLA, CERS6, DEGS2, EXTL3, GBA2, CSGALNACT2, PIGQ

Column: mmc3.xlsx-Table_S2-Unnamed_67
Genes (19): GSTT1, GLCE, BCAN, CERS1, FUT4, PGLYRP3, LARGE1, ST3GAL1, ACER2, ST8SIA3, CLN6, CHIA, ALDH5A1, OMD, MAN1B1, SLC25A1, GLA, B3GNT2, DSE

Column: mmc3.xlsx-Table_S2-Unnamed_68
Genes (19): SDC1, CTSA, ST8SIA4, UGCG, FMOD, MAN1C1, AMY1B, PIGS, GBA3, GSTT2B, BGN, POMT2, CERS2, CHID1, PGLYRP4, EXT1, PLPP1, HS6ST3, FUT5

Column: mmc3.xlsx-Table_S2-Unnamed_69
Genes (18): PLPP2, GLA, G6PC2, B3GNT3, CERS3, FUT6, PIGT, SMPD2, ST3GAL2, UGT8, ALG5, CHPF, SDC2, B4GALT1, MGST1, MAN1B1, GPC1, CHIT1

Column: mmc3.xlsx-Table_S2-Unnamed_70
Genes (17): DEGS1, SPNS2, CTSA, B3GNT4, FUT9, HYAL2, MPST, SLC25A10, CTBS, CHPF2, ST8SIA6, EXT2, DDOST, PPARD, GALNT5, CERS4, PIGU

Column: mmc3.xlsx-Table_S2-Unnamed_71
Genes (15): PPM1L, AMY1C, PIGV, CHST1, CERS5, PRELP, OVGP1, GALC, AMPD3, ARSB, ST3GAL3, MCFD2, ALDH3A2, B3GNT7, ST3GAL1

Column: mmc3.xlsx-Table_S2-Unnamed_72
Genes (16): CLN6, CHST2, SLC25A1, B3GNT8, ACER2, CLN3, PIGW, G6PC3, HEXA, CERS6, CHI3L1, ST3GAL2, MGAT3, GCNT2, CHST11, FMOD

Column: mmc3.xlsx-Table_S2-Unnamed_73
Genes (16): ALDH3A2, ADAMTS12, HS3ST3B1, B4GALT5, CLN8, MGAT4A, GSTO2, VAPB, ST3GAL2, CHST12, CHST5, COL2A1, GBA3, ST3GAL4, PIGX, SLC25A11

Column: mmc3.xlsx-Table_S2-Unnamed_74
Genes (15): HACD2, CHST6, HS3ST5, AMY2B, MGAT4B, PIGY, GLA, CHST13, ST3GAL3, GSTP1, UGCG, GLCE, CFP, NUDT9, ALG5

Column: mmc3.xlsx-Table_S2-Unnamed_75
Genes (15): SFTPB, GBE1, AMDHD2, MGAT4C, GPC1, ST3GAL4, CHST14, GLCE, PIGZ, DEGS1, UGT8, CHST7, SDF2, HS6ST1, ACOT8

Column: mmc3.xlsx-Table_S2-Unnamed_76
Genes (15): MGAT5, A4GALT, VAPA, HS6ST2, SDF2L1, GPC1, ST3GAL5, SPTLC3, GYG1, ST3GAL6, CSGALNACT1, CHST15, NAGK, ACSL1, PLAUR

Column: mmc3.xlsx-Table_S2-Unnamed_77
Genes (14): DEGS1, CHST3, EXTL2, GYG2, GPC2, POGLUT1, TET2, MOGS, ST3GAL6, PDE3A, SPTSSA, MPPE1, ELOVL1, HYAL1

Column: mmc3.xlsx-Table_S2-Unnamed_78
Genes (15): SPTSSB, PDE7A, CLN6, TET3, ELOVL2, VAPA, MPI, CHST9, PRELP, GPC2, IGF1, GYS1, GPC3, ST6GALNAC1, GAL3ST1

Column: mmc3.xlsx-Table_S2-Unnamed_79
Genes (14): GCNT4, ELOVL3, RENBP, CHSY1, NANS, DPAGT1, ABCC5, GPC3, P2RX1, NCAN, GYS2, TNIP1, CTSA, GPC4

Column: mmc3.xlsx-Table_S2-Unnamed_80
Genes (14): GPC4, ELOVL5, LARGE1, ST8SIA1, PPP2CA, CYP1B1, LARGE2, ACAN, PDE10A, GPC5, ALG10, ST6GALNAC2, CHSY3, NDST1

Column: mmc3.xlsx-Table_S2-Unnamed_81
Genes (14): ST3GAL1, RXYLT1, PDE11A, ALG10B, ST6GALNAC3, GPC6, PPP2R1A, NDST2, NSMAF, ST8SIA5, SUMF1, GPC5, PXYLP1, CSGALNACT2

Column: mmc3.xlsx-Table_S2-Unnamed_82
Genes (13): GM2A, CSPG5, AGRN, ORMDL1, HAS1, NDST3, ST3GAL2, GPC6, ST6GALNAC4, DEGS2, ST3GAL1, CHI3L2, PCK2

Column: mmc3.xlsx-Table_S2-Unnamed_83
Genes (13): B3GALT6, ST3GAL3, PGD, TRAK1, TEX2, ADAMTS12, HAS1, DSE, ST6GALNAC5, HAS2, PDE4A, ST3GAL1, ALDH5A1

Column: mmc3.xlsx-Table_S2-Unnamed_84
Genes (12): ST6GALNAC6, B3GAT1, TYMP, PLPP1, DSEL, ORMDL2, ST3GAL4, ST3GAL2, HAS3, HAS2, PGM2, NDST4

Column: mmc3.xlsx-Table_S2-Unnamed_85
Genes (12): DPM1, KIT, HEXA, B4GALT1, PHKG1, ORMDL3, TGFB1, ARSB, GOLGA2, CHIA, ST3GAL6, TRAK2

Column: mmc3.xlsx-Table_S2-Unnamed_86
Genes (12): HAS3, B3GAT2, ST3GAL1, HS2ST1, DPM2, GALNT5, PHKG2, PLPP3, ST3GAL3, PDE4C, ST8SIA2, ACOT7

Column: mmc3.xlsx-Table_S2-Unnamed_87
Genes (12): TALDO1, HEXA, PLPP2, ARSB, FMOD, TLCD3B, HS3ST1, CHID1, ACOT13, ST3GAL3, B3GAT3, ST3GAL4

Column: mmc3.xlsx-Table_S2-Unnamed_88
Genes (11): TKT, GAL3ST1, ST3GAL4, HS2ST1, HS3ST2, PDE7B, GORASP1, ACOT6, SPNS2, ST3GAL2, ST3GAL5

Column: mmc3.xlsx-Table_S2-Unnamed_89
Genes (12): ASAH2, ST6GALNAC2, HS3ST1, ST3GAL6, UGP2, HS3ST3A1, PPM1L, ACOT9, ST3GAL3, ST8SIA3, B3GNT2, CHIT1

Column: mmc3.xlsx-Table_S2-Unnamed_90
Genes (11): CALM1, ST3GAL4, HS3ST3B1, PPP2CA, CLN3, ST6GALNAC4, ST8SIA4, HS3ST2, B3GNT3, PDE8A, ST6GALNAC1

Column: mmc3.xlsx-Table_S2-Unnamed_91
Genes (12): B3GNT4, AMY2A, CLN8, HS3ST5, ST8SIA6, NEU4, GLCE, HS3ST3A1, CTBS, PPP2R1A, PPT2, ST6GALNAC2

Column: mmc3.xlsx-Table_S2-Unnamed_92
Genes (12): PDE8B, ST3GAL6, ST8SIA6, ST6GALNAC3, TPK1, CALM2, HS3ST6, HS3ST3B1, A4GNT, TH, HACD2, B3GNT7

Column: mmc3.xlsx-Table_S2-Unnamed_93
Genes (12): B3GNT8, MUC13, ST8SIA1, PGAP3, HS6ST1, CALM3, ST6GALNAC4, GNPDA1, CSPG4, HS3ST5, A4GALT, HAS1

Column: mmc3.xlsx-Table_S2-Unnamed_94
Genes (12): B4GALT2, HAS2, ST6GALNAC5, ST3GAL1, CSAD, ST8SIA5, A4GNT, HS3ST6, MUC2, MGAT1, HS6ST2, PIGA

Column: mmc3.xlsx-Table_S2-Unnamed_95
Genes (12): HS6ST1, NAGA, ELOVL1, MUC13, HSD17B12, MBD4, PIGB, ARSB, B4GALT3, MUC4, HSPG2, GALE

Column: mmc3.xlsx-Table_S2-Unnamed_96
Genes (12): ABO, ST3GAL2, B4GALT4, NPL, POFUT1, ST6GALNAC6, PIGC, AMD1, HYAL1, GM2A, HAS3, HS6ST2

Column: mmc3.xlsx-Table_S2-Unnamed_97
Genes (12): HSPG2, MPG, GALT, HTRA2, MUC2, MUC5AC, HEXA, B4GALT5, ACOT1, KERA, PIGF, NEU1

Column: mmc3.xlsx-Table_S2-Unnamed_98
Genes (12): OVGP1, ST8SIA2, B4GALT6, ST3GAL3, MUC4, POFUT2, HYAL1, ST3GAL1, ACOT11, PIGG, CEMIP, ITIH4

Column: mmc3.xlsx-Table_S2-Unnamed_99
Genes (12): ARSB, LUM, ADAMTS5, ST3GAL2, KERA, PIGH, MUTYH, B4GALT7, MUC5AC, ACOT2, POM121, HYAL1

Column: mmc3.xlsx-Table_S2-Unnamed_100
Genes (12): KIT, LUM, BCAN, NEU2, KHK, MUC6, PIGK, NEIL1, NCAN, ACSBG1, ADAMTS5, KERA

Column: mmc3.xlsx-Table_S2-Unnamed_101
Genes (11): SFTPB, ADAMTSL1, ACSBG2, NCAN, ST8SIA3, DPAGT1, ST3GAL3, NDST1, NEIL2, CEMIP, BGN

Column: mmc3.xlsx-Table_S2-Unnamed_102
Genes (12): HEXA, NDST1, ACSF2, ST3GAL6, PIGL, SMUG1, CHPF, NDST2, LUM, ADAMTSL4, MUC6, ST3GAL4

Column: mmc3.xlsx-Table_S2-Unnamed_103
Genes (11): ST3GAL5, NDST3, TDG, NDST2, SI, ADAMTSL1, NCAN, NEU3, GSTM1, PIGM, CHPF2

Column: mmc3.xlsx-Table_S2-Unnamed_104
Genes (11): ACER1, MGAM, ADAMTSL4, ACSL5, PIGN, CHST1, NDST4, NDST1, ST8SIA4, NDST3, UNG

Column: mmc3.xlsx-Table_S2-Unnamed_105
Genes (11): NDST4, NEU4, ALG10, NDST2, SLC2A5, OGN, ABHD12, GSTM2, ST3GAL6, SPTLC3, CHST11

Column: mmc3.xlsx-Table_S2-Unnamed_106
Genes (11): PIGO, NDST3, CHST12, ARSB, ACER3, OGN, OMD, ALG10B, ACSL6, SMPD2, OGA

Column: mmc3.xlsx-Table_S2-Unnamed_107
Genes (11): NDST4, ST8SIA6, ST6GALNAC1, PHKA1, OMD, GSTM3, SDC1, PRELP, CHST13, ALG12, SPTSSA

Column: mmc3.xlsx-Table_S2-Unnamed_108
Genes (11): SDC1, PHKA2, PIGP, OGN, CHST14, ACAN, GSTM4, ST6GALNAC2, GPLD1, SDC2, SPON1

Column: mmc3.xlsx-Table_S2-Unnamed_109
Genes (9): HACD1, AGRN, ST6GALNAC3, SPTSSB, PHKB, CHST15, UGCG, SDC2, OMD

Column: mmc3.xlsx-Table_S2-Unnamed_110
Genes (8): CHST3, TGFB1, UGT8, BHMT, PYGB, P2RX1, ALG1L2, ST6GALNAC4

Column: mmc3.xlsx-Table_S2-Unnamed_111
Genes (8): ST6GALNAC5, PRTFDC1, THEM5, CHST9, PGAP1, PYGL, BAX, ALG2

Column: mmc3.xlsx-Table_S2-Unnamed_112
Genes (8): CHSY1, A4GALT, BCAN, AGK, PYGM, PARP3, PIGQ, ARV1

Column: mmc3.xlsx-Table_S2-Unnamed_113
Genes (8): ELOVL6, RPE, CHSY3, ALG3, SGPP1, LARGE1, BGN, GALC

Column: mmc3.xlsx-Table_S2-Unnamed_114
Genes (8): NSMAF, ELOVL7, ST6GALNAC6, CSGALNACT2, ALG6, PGM2, GBA3, TREH

Column: mmc3.xlsx-Table_S2-Unnamed_115
Genes (8): GLA, HS6ST3, CSPG5, PIGS, ABHD10, ALG8, NEU1, G6PD

Column: mmc3.xlsx-Table_S2-Unnamed_116
Genes (7): CYTL1, RAE1, CHAC1, ALG9, NTHL1, SGPP2, ORMDL1

Column: mmc3.xlsx-Table_S2-Unnamed_117
Genes (7): STT3B, ART1, DSE, CHAC2, PIGT, ST8SIA2, SLC5A1

Column: mmc3.xlsx-Table_S2-Unnamed_118
Genes (7): DERA, DSEL, BPNT2, TEX2, ARSB, PCK1, CNDP2

Column: mmc3.xlsx-Table_S2-Unnamed_119
Genes (7): SEH1L, EXT1, ART3, MAT1A, NEU2, CSPG5, ORMDL2

Column: mmc3.xlsx-Table_S2-Unnamed_120
Genes (7): ART5, GM2A, ST8SIA3, PIGU, ACOT4, CSPG4, B4GALT1

Column: mmc3.xlsx-Table_S2-Unnamed_121
Genes (7): MAT2A, EXT2, FMOD, B3GALNT2, HEXA, NUP155, ORMDL3

Column: mmc3.xlsx-Table_S2-Unnamed_122
Genes (7): GALT, EXTL1, B3GALT4, MAT2B, NEU3, PIGV, SLC9A1

Column: mmc3.xlsx-Table_S2-Unnamed_123
Genes (7): ACSF3, ST8SIA4, PIGW, B3GALT5, GPC1, EXTL3, NUP85

Column: mmc3.xlsx-Table_S2-Unnamed_124
Genes (7): KCNE1, NEU4, PC, ST3GAL1, PLPP3, GPC2, ANGPT1

Column: mmc3.xlsx-Table_S2-Unnamed_125
Genes (7): GXYLT2, PIGX, FMOD, PAPSS1, B3GLCT, SMPD2, GPC3

Column: mmc3.xlsx-Table_S2-Unnamed_126
Genes (7): B3GNT5, PIGY, ST3GAL2, HS6ST3, GPC4, HACD2, ST8SIA6

Column: mmc3.xlsx-Table_S2-Unnamed_127
Genes (7): GPC5, PAPSS2, ACER2, ALDOA, PIGZ, GALNT5, B3GNT6

Column: mmc3.xlsx-Table_S2-Unnamed_128
Genes (7): PLAUR, GPC6, PPT1, ST3GAL3, CHST2, ALDOB, B3GNT9

Column: mmc3.xlsx-Table_S2-Unnamed_129
Genes (7): GCNT2, SCD, C1GALT1C1, ALDOC, TLCD3B, NAGA, VAPB

Column: mmc3.xlsx-Table_S2-Unnamed_130
Genes (6): UPP1, ST3GAL4, UGCG, POGLUT1, ENO1, SCD5

Column: mmc3.xlsx-Table_S2-Unnamed_131
Genes (6): ENO2, GAL3ST1, UGT8, GLCE, NEU1, CHST5

Column: mmc3.xlsx-Table_S2-Unnamed_132
Genes (7): TPR, CANT1, ASAH2, CHST6, UPP2, GPC1, BAX

Column: mmc3.xlsx-Table_S2-Unnamed_133
Genes (7): ARSB, PPP2CA, CCDC126, ST3GAL6, ENO3, A4GALT, LIAS

Column: mmc3.xlsx-Table_S2-Unnamed_134
Genes (7): NUS1, GALC, PPP2R1A, CHST7, GALK1, GPC2, NEU2

Column: mmc3.xlsx-Table_S2-Unnamed_135
Genes (7): CSGALNACT1, B4GALT4, GPC3, BMP2, HEXA, GAPDH, GBA3

Column: mmc3.xlsx-Table_S2-Unnamed_136
Genes (7): COG3, NEU3, GLA, EXTL2, GPC4, GAPDHS, TH

Column: mmc3.xlsx-Table_S2-Unnamed_137
Genes (7): GPC5, COG7, TECR, GCK, ST8SIA1, ADAMTS9, SERINC1

Column: mmc3.xlsx-Table_S2-Unnamed_138
Genes (7): NEU4, ACAN, GPI, SERINC2, GPC6, ST8SIA5, CSPG4

Column: mmc3.xlsx-Table_S2-Unnamed_139
Genes (7): POMK, HK1, SERINC3, APOBEC1, HAS1, ELOVL1, PXYLP1

Column: mmc3.xlsx-Table_S2-Unnamed_140
Genes (6): DERL3, HAS2, B3GALT6, GM2A, HK2, APOBEC2

Column: mmc3.xlsx-Table_S2-Unnamed_141
Genes (6): HK3, B3GAT1, HTRA2, DHDDS, PDE3B, ARSB

Column: mmc3.xlsx-Table_S2-Unnamed_142
Genes (6): HAS3, B3GAT2, APOBEC3A, ST3GAL1, DOLPP1, PFKFB1

Column: mmc3.xlsx-Table_S2-Unnamed_143
Genes (6): APOBEC3C, ST3GAL2, DPM3, B3GAT3, HEXA, PFKFB2

Column: mmc3.xlsx-Table_S2-Unnamed_144
Genes (5): KIT, APOBEC3F, PFKFB3, DPY19L1, HS2ST1

Column: mmc3.xlsx-Table_S2-Unnamed_145
Genes (6): DPY19L2, HS3ST1, ST3GAL3, APOBEC3G, PFKFB4, B3GNT2

Column: mmc3.xlsx-Table_S2-Unnamed_146
Genes (5): HS3ST2, PFKL, APOBEC3H, B3GNT3, ST3GAL4

Column: mmc3.xlsx-Table_S2-Unnamed_147
Genes (6): CELA1, PFKM, B3GNT4, ST3GAL5, DPY19L3, HS3ST3A1

Column: mmc3.xlsx-Table_S2-Unnamed_148
Genes (6): DPY19L4, ACER1, PFKP, HS3ST3B1, DPYD, B3GNT7

Column: mmc3.xlsx-Table_S2-Unnamed_149
Genes (6): ST3GAL6, HSPG2, HS3ST5, ASGR2, B4GALT2, PGAM1

Column: mmc3.xlsx-Table_S2-Unnamed_150
Genes (6): ACER3, DPYS, B4GALT3, PGAM2, HS3ST6, EDEM1

Column: mmc3.xlsx-Table_S2-Unnamed_151
Genes (6): HYAL1, HS6ST1, EDEM2, B4GALT4, PGK1, ST6GALNAC1

Column: mmc3.xlsx-Table_S2-Unnamed_152
Genes (6): HS6ST2, B4GALT5, ST6GALNAC2, EDEM3, PGM1, ENPP4

Column: mmc3.xlsx-Table_S2-Unnamed_153
Genes (6): FKRP, KERA, ITIH4, PKLR, ST6GALNAC3, THEM4

Column: mmc3.xlsx-Table_S2-Unnamed_154
Genes (6): IL1B, ENTPD4, ST6GALNAC4, B4GALT6, PKM, HSPG2

Column: mmc3.xlsx-Table_S2-Unnamed_155
Genes (6): TPI1, CEMIP, HYAL1, ST6GALNAC5, FKTN, GGCT

Column: mmc3.xlsx-Table_S2-Unnamed_156
Genes (6): CHST2, LOC102724197, FOXL1, FBXO2, ARV1, KERA

Column: mmc3.xlsx-Table_S2-Unnamed_157
Genes (6): NAGA, POFUT4, CEMIP, CHST5, BCAN, LUM

Column: mmc3.xlsx-Table_S2-Unnamed_158
Genes (5): OGG1, GAL3ST4, CHST6, SGPP1, LUM

Column: mmc3.xlsx-Table_S2-Unnamed_159
Genes (6): GALNT1, BGN, NCAN, ST6GALNAC6, FBXO6, CHST7

Column: mmc3.xlsx-Table_S2-Unnamed_160
Genes (6): GGT5, CSGALNACT1, NEU1, NCAN, GALNT10, NDST1

Column: mmc3.xlsx-Table_S2-Unnamed_161
Genes (6): SGPP2, ABCC5, FUCA2, CHPF, NDST2, GALNT11

Column: mmc3.xlsx-Table_S2-Unnamed_162
Genes (6): GGT6, ACAN, ST8SIA2, NDST3, GALNT12, GALC

Column: mmc3.xlsx-Table_S2-Unnamed_163
Genes (6): AGRN, GPD1, ARSB, NDST4, GALNT13, CHPF2

Column: mmc3.xlsx-Table_S2-Unnamed_164
Genes (6): NEU2, OGN, B3GALT6, GALNT14, GGT7, MAPDA

Column: mmc3.xlsx-Table_S2-Unnamed_165
Genes (6): ST8SIA3, CHST1, GBA3, GALNT2, B3GAT1, OMD

Column: mmc3.xlsx-Table_S2-Unnamed_166
Genes (6): HEXA, CHST11, GALNT3, SDC1, B3GAT2, GLA

Column: mmc3.xlsx-Table_S2-Unnamed_167
Genes (6): B3GAT3, CHST12, GALNT4, ITPA, SDC2, NEU3

Column: mmc3.xlsx-Table_S2-Unnamed_169
Genes (5): HINT1, B3GNT2, NEU4, CHST14, GALNT6

Column: mmc3.xlsx-Table_S2-Unnamed_170
Genes (5): B3GNT3, CHST15, GALNT7, NGLY1, SMPD2

Column: mmc3.xlsx-Table_S2-Unnamed_171
Genes (5): ST8SIA6, OMD, CHST3, B3GNT4, MUC20

Column: mmc3.xlsx-Table_S2-Unnamed_172
Genes (5): GALNT8, ACER2, B3GNT7, CHST9, NT5C

Column: mmc3.xlsx-Table_S2-Unnamed_173
Genes (5): SDC1, GALNT9, PPP2CB, PPT1, CHSY1

Column: mmc3.xlsx-Table_S2-Unnamed_174
Genes (5): GALNT16, VAPB, CHSY3, NT5C1A, B4GALT2

Column: mmc3.xlsx-Table_S2-Unnamed_175
Genes (5): CSGALNACT2, PRPS1L1, SDC2, GPLD1, GALNT15
